Paper: PMC12855387
Source: Rummagene, which extracts columns of genes from supplementary tables. Genes are given as human symbols even where the study used another organism, and not in the table's order.

Column: 10787_2025_Article_2020.nxml-Table_1-Genes
Genes (5): IL6, CAT, IL10, IL4, SOD1
